Paper: PMC3936493
Source: Rummagene, which extracts columns of genes from supplementary tables. Genes are given as human symbols even where the study used another organism, and not in the table's order.

Column: emmm0006-0066-sd10.pdf-0-Gene
Genes (9): ALDH1A3, AXIN2, DKK1, FZD4, NANOG, POU5F1, SOX2, WNT3A, WNT4
